Gene lists read by software from the paper's tables and supplementary files (Rummagene). Names were converted to human gene symbols, whatever the organism studied; row order is not kept.

Genes (7): DAPK2, FOXO1, KCNH2, SLC2A1, SP1, TNFSF10, UHRF1
Column: 12929_2019_Article_517.nxml--Gene_signal_name

Paper: PMC6407245
